Paper: PMC10649909
Source: Rummagene, which extracts columns of genes from supplementary tables. Genes are given as human symbols even where the study used another organism, and not in the table's order.

Column: ijms-24-15935.nxml--Query
Caption: the results were screened according to the Pearson correlation coefficient (Table S2). According to **Table 2**  Related analysis of NOS2-related genesNOS2TIE1CDH5FLT4PLEKHG1ERGESAMTSPAN18NOTCH4AOC3TMEM204RHOJBCL6BMMRN2CLEC14A
Genes (15): AOC3, BCL6B, CDH5, CLEC14A, ERG, ESAM, FLT4, MMRN2, NOS2, NOTCH4, PLEKHG1, RHOJ, TIE1, TMEM204, TSPAN18
